Source: Rummagene, which extracts columns of genes from supplementary tables. Genes are given as human symbols even where the study used another organism, and not in the table's order.

Genes (245): FOXK2 SENP3 BTF3L4 NUP188 GLOD4 SYNE2 SETDB1 GPSM2 ACO1 PCNX3 MOCS2 ZFP91 DDX18 SMAGP ASB3 PMS2 SUPT5H TBL1X GYS1 ATG2A SIVA1 CFAP298 PIKFYVE DNAJA3 SNX18 CLU ABR ABCC5 LPCAT4 PGAM1 CENPH PARD3 AK2 TAF9 DCTN5 ODF2 BRCA2 LARP4 PDCD2 ESS2 ZC3HC1 VMP1 PRELID3B THEM6 EXOC8 SERPINA3 INTS4 TMEM214 DNAJC15 TTL EEIG2 SLC12A3 CCT6B ERBIN RGS2 GPHRA PDE6D HTRA2 PEX14 QSOX2 TTC5 OTUD5 PUM3 FHIP2A IVD NTHL1 OCRL PTK2 WDR54 CYP2S1 COPS3 ZFAND1 PRRC2A SLC2A3 TSEN15 SH3KBP1 SLAIN2 TAF13 PURA CTSZ GIT1 TMEM223 MRPS14 ITPR2 CRYBG1 SPOP HCCS SAFB SCAF8 RND3 EHBP1 GIGYF2 CDC26 EHD1 KIF18B CTSL CCDC82 ABL2 ASTE1 RASSF8 SHKBP1 HAUS3 GORASP2 TARBP2 INAVA MALT1 KPNA6 SNAPC1 RNF169 LPO PTGES2 ZSCAN12 YAP1 INTS10 UXS1 MAP3K21 PLS1 DBNL SNAPC3 MDH1 DES USP11 CPLX1 HOXA11 PGS1 ALDH5A1 TBCD CKB MTERF1 ZNHIT6 CDKN1C FAM107B PNPO RFTN1 TXNRD2 H2AX ALDH1L2 POLE3 VRK1 RFK CASC3 CALU RBBP9 CHPF SNAPC2 ZNF148 VPS37B SGPL1 COMT GSK3A USP38 TMEM62 UQCRB EIF5 SLC4A1AP PTS NUSAP1 KRT72 ZC3H8 CIRSR NUP35 NUDT12 HSPB8 APOBEC3C SGMS2 DUSP9 FKBP15 IFT25 CCT6A GNAQ POLR1G AFG2B PLCG2 NDUFA10 COG5 CMC2 AJUBA BAP1 VPS53 CIAO3 RTF2 SPRYD7 CEP170B MLXIP SORBS3 NELFCD SUZ12 STX2 WDR48 AACS RPL30 PRTN3 REEP6 SBDS PDCD6IP NUP58 SIRT3 ZBTB1 LSM11 EXOC6B MRPS12 RASSF3 DENND4A LIG1 PHGDH VPS39 CWF19L1 ABCC3 PRPF6 DDI2 STT3A REXO4 ADGRA2 PATZ1 MNT GCN1 PSIP1 VPS35L ITCH FAM120A CNPY2 ARHGEF7 ATP5IF1 ARFGAP3 HOMER3 GPATCH11 EEF1B2 FBXO4 HARS2 YWHAE RNF40 NIF3L1 PDIA3 KLHDC4 RNF8 IFI30 BCKDHB GALK1 SKA3 SNRPB2 POLR2M LRRC8D HOXA13 NHSL3 AMOTL2
Column: Supplementary_Data3.xlsx-245-Unnamed_2
Caption: identifier PXD036119, and detailed information on the proteins identified by MS is shown in **Table SII**

Genes (65): SNAPC1 CWF19L1 CCDC82 ABR ASTE1 DUSP9 PCNX3 MLXIP GPATCH11 SNX18 HOXA13 VMP1 MTERF1 CIRSR BRCA2 EHBP1 PRTN3 CPLX1 TMEM62 GPSM2 DES SERPINA3 H2AX NUDT12 DCTN5 CEP170B SMAGP POLE3 ADGRA2 KRT72 SLC2A3 HOXA11 SNAPC3 RGS2 PIKFYVE CDC26 RASSF3 CLU PMS2 LPO RFTN1 ZBTB1 MRPS12 PATZ1 SIVA1 PLCG2 SGMS2 MNT ATP5IF1 IFI30 MAP3K21 AMOTL2 CCT6B ZSCAN12 SPOP ASB3 SH3KBP1 EEIG2 TAF13 RFK APOBEC3C DENND4A USP38 OCRL GSK3A
Column: ijo-63-2-05544.nxml--Gene
Caption: proteins were downregulated based on a ratio of pCDH-SERPINA3 to pCDH-NC >1.2 or <0.8 (**Table I**)  List of the significant differentially expressed proteins by data-independent acquisition mass spectrometry detectionSMAGPSERPINA3LPOGPSM2ZSCAN12BRCA2SPOPSLC2A3ADGRA2RGS2MTERF1HOXA11PRTN3IFI30APOBEC3CCDC26PIKFYVEKRT72RFKCIR1FAM102BZBTB1CCDC82HOXA13DCTN5ATP5IF1SNAPC1SIVA1PATZ1GPATCH11MNTASB3GSK3ASNX18MRPS12AMOTL2MLXIPOCRLABRSH3KBP1EHBP1DUSP9CLUCWF19L1CEP170BPCNX3DESMAP3K21H2AXPOLE3TAF13ASTE1PLCG2TMEM62VMP1NUDT12RFTN1CPLX1USP38RASSF3PMS2CLSNAPC3SGMS2DENND4ACCT6B

Genes (169): ACO1 ABCC5 COMT PDCD2 EEF1B2 KLHDC4 DBNL LRRC8D VRK1 CMC2 PGS1 PURA IFT25 PLCG2 VPS37B DNAJA3 KRT72 EXOC6B HSPB8 SNRPB2 NELFCD TBCD HOXA11 TBL1X FBXO4 KIF18B EXOC8 USP11 BRCA2 CHPF SGPL1 NTHL1 PNPO PDIA3 SUZ12 ARFGAP3 MNT RASSF3 POLR2M SIRT3 PIKFYVE INTS4 ITCH UQCRB MOCS2 DENND4A CNPY2 SMAGP PRPF6 SAFB RNF8 TAF9 CCT6A OTUD5 SGMS2 CKB STT3A HCCS VMP1 TMEM223 FOXK2 CIRSR NUP188 GSK3A ASTE1 ALDH5A1 AACS GLOD4 BCKDHB ABCC3 ZNF148 ARHGEF7 ODF2 GIT1 OCRL EHD1 ZC3H8 HAUS3 PTGES2 NUP35 TMEM214 NUDT12 CYP2S1 SLC4A1AP AMOTL2 SYNE2 DCTN5 BAP1 FAM107B LPCAT4 CEP170B USP38 PATZ1 TARBP2 CDKN1C CPLX1 PTS RASSF8 REXO4 SNX18 TAF13 PTK2 NIF3L1 CTSL ZC3HC1 SLAIN2 KPNA6 POLE3 LPO NDUFA10 TTL RNF169 SUPT5H ALDH1L2 PEX14 ZBTB1 CALU ZSCAN12 RBBP9 STX2 COPS3 DUSP9 ZFP91 RND3 CASC3 MALT1 COG5 RGS2 AJUBA SETDB1 GNAQ LSM11 MDH1 PLS1 SCAF8 VPS39 TMEM62 QSOX2 CCT6B LIG1 TSEN15 PSIP1 GPSM2 CDC26 IFI30 SENP3 CTSZ PGAM1 CENPH SBDS PHGDH SPOP AFG2B NUSAP1 INTS10 APOBEC3C VPS53 ABR PRRC2A TTC5 DES ITPR2 RPL30 HTRA2 UXS1 ZFAND1 SLC2A3 SHKBP1 GPATCH11
Column: Supplementary_Data5.xlsx-heatmap-Unnamed_4
Caption: that were significantly changed in lung cancer cells after SERPINA3 overexpression (Fig. 6D and **Table SIV**)

Genes (102): SGPL1 VPS53 HCCS COMT TAF9 COG5 CIRSR TXNRD2 HAUS3 IFI30 PTK2 SNX18 FBXO4 ASTE1 PHGDH ZC3H8 CCT6A AJUBA CENPH VRK1 STT3A SYNE2 SAFB RNF8 SENP3 FOXK2 IVD DBNL ITPR2 MLXIP AACS INTS10 GLOD4 VMP1 CPLX1 REXO4 BAP1 OTUD5 SGMS2 STX2 TARBP2 GIT1 PATZ1 TTC5 TBCD UQCRB TBL1X GSK3A ABCC3 MALT1 CDC26 HSPB8 PDCD2 ZFP91 PEX14 PTS PGAM1 PURA ZBTB1 NUSAP1 EHD1 ABR SUZ12 PNPO GPSM2 CALU PTGES2 GNAQ SCAF8 SMAGP LSM11 PLCG2 NUP35 PDIA3 CPT1C PSIP1 HTRA2 CNPY2 OCRL VPS39 IFT25 RBBP9 UXS1 CASC3 ABCC5 RGS2 SUPT5H EEF1B2 TAF13 QSOX2 ZC3HC1 CSN3 MNT EXOC8 TTL RND3 DCTN5 BRCA2 SBDS SPOP ITCH ALDH5A1
Column: Supplementary_Data5.xlsx-heatmap-Table_SIV_List_of_the_proteins_that_involved_in_18_functions_and_used_for_heatmap_analysis
Caption: that were significantly changed in lung cancer cells after SERPINA3 overexpression (Fig. 6D and **Table SIV**)

Genes (137): VPS39 USP38 DCTN5 ACO1 SUZ12 VPS53 DDX18 ASB3 PURA MTERF1 EEIG2 EXOC6B PIKFYVE GNAQ POLR1G GYS1 NUSAP1 OCRL PRELID3B RASSF3 MNT MALT1 CTSL YAP1 HAUS3 EXOC8 FKBP15 GCN1 ITCH BRCA2 RPL30 SNAPC2 ARFGAP3 HOXA11 CCT6A CENPH COPS3 MRPS14 SGMS2 NUP188 TAF9 AK2 FOXK2 IFT25 SETDB1 DNAJA3 KPNA6 CASC3 MOCS2 RNF169 MDH1 RASSF8 AACS APOBEC3C BAP1 ATP5IF1 SNAPC3 AJUBA SENP3 NTHL1 SNAPC1 ALDH1L2 PGAM1 H2AX USP11 ATG2A FBXO4 ITPR2 TAF13 NDUFA10 PNPO SIVA1 EIF5 DBNL PRPF6 INAVA RNF40 CALU PUM3 HTRA2 CTSZ PARD3 COG5 CPLX1 CLU GIGYF2 PDIA3 TSEN15 AMOTL2 CDKN1C ESS2 EEF1B2 SBDS HARS2 POLE3 LIG1 GALK1 INTS10 ERBIN BTF3L4 GIT1 MLXIP HCCS CFAP298 SAFB EHBP1 DDI2 INTS4 CKB PSIP1 NUP35 NUDT12 MRPS12 COMT ARHGEF7 QSOX2 SH3KBP1 BCKDHB RND3 CCT6B SLC4A1AP NIF3L1 NELFCD ALDH5A1 GSK3A FAM107B SCAF8 RNF8 GPSM2 ADGRA2 PDCD6IP EHD1 CWF19L1 KIF18B PLCG2 OTUD5 POLR2M
Column: Supplementary_Data6.xlsx-Sheet1-Table_SV_List_of_protein-protein_interactions
Caption: with clusterin and creatine kinase B proteins, and the original data are listed in **Table SV**

Genes (127): PRPF6 ZNHIT6 VPS53 CIAO3 TAF9 SNAPC1 PLS1 RTF2 HSPB8 MRPS14 PARD3 NDUFA10 PHGDH VPS37B ZBTB1 RPL30 GCN1 SLC4A1AP SIRT3 EHD1 PUM3 NUP35 NUP58 PDE6D TBL1X SNRPB2 FOXK2 SYNE2 GYS1 PRELID3B PDIA3 PNPO RFTN1 RNF40 UQCRB KIF18B ITCH IVD VPS39 TBCD SORBS3 HOMER3 NTHL1 PTS PLCG2 SERPINA3 TTC5 MRPS12 SBDS PURA WDR48 PEX14 TXNRD2 SH3KBP1 RGS2 YAP1 ZC3H8 USP11 SNAPC2 CFAP298 KLHDC4 SPOP DNAJC15 SGPL1 RASSF8 HOXA13 GNAQ FKBP15 VRK1 ARHGEF7 CCT6B MDH1 TSEN15 DCTN5 SAFB HTRA2 SHKBP1 HOXA11 EIF5 PTK2 PDCD6IP SPRYD7 LARP4 CKB MNT REXO4 SKA3 RFK NUP188 STT3A PMS2 UXS1 TAF13 EEF1B2 IFI30 ITPR2 EXOC8 PIKFYVE FBXO4 NIF3L1 PGAM1 VMP1 ESS2 SLC2A3 SUZ12 CTSZ HARS2 YWHAE SETDB1 STX2 PRTN3 SENP3 POLE3 GIT1 H2AX SNAPC3 TARBP2 PTGES2 ERBIN SUPT5H SCAF8 LIG1 RNF8 OCRL INTS4 SNX18 NUSAP1
Column: Supplementary_Data6.xlsx-Sheet1-Unnamed_1
Caption: with clusterin and creatine kinase B proteins, and the original data are listed in **Table SV**

Paper: PMC10552721
